Source: Rummagene, which extracts columns of genes from supplementary tables. Genes are given as human symbols even where the study used another organism, and not in the table's order.

Genes (5): RNF208, VIM, GAPDH, ESR1, GREB1
Column: 41467_2019_13852_MOESM4_ESM.xlsx-RT-PCR_primer-Supplementary_Data_1_Primer_sequences_for_RT-PCR_used_in_this_study
Caption: (Promega). Primer sequences for PCR amplification in this study are listed in Supplementary Data **1**  Supplementary Data 1

Paper: PMC6925134
